Paper: PMC11906621
Source: Rummagene, which extracts columns of genes from supplementary tables. Genes are given as human symbols even where the study used another organism, and not in the table's order.

Column: 41598_2025_93656_MOESM6_ESM.pdf-0-Gene_names
Genes (41): ACOT13 ARPP19 ATP5MJ C1GALT1C1 C8orf76 CD58 CGRRF1 CHCHD1 CHCHD2 CKLF CKS2 CLIC1 CNIH4 COX7A2 COXFA4 DPH3 EAPP EVI2A GLRX H2AZ1 IAH1 KGD4 LAMTOR5 LYRM1 MAGOH MMADHC MYL12B PHF5A POLB POLE4 PSMA2 RNF7 RPL39 S100A8 SRGN STAM2 STARD3NL SUPT4H1 UBL5 UQCRQ ZNF350

Column: 41598_2025_93656_MOESM6_ESM.pdf-1-C4orf3
Genes (43): ACTR10 ATP5F1C ATP6V1G1 BCLAF3 BLOC1S2 CAPZA2 CASP3 CIAO2A COMMD8 COPS5 COX14 CSTA ETFRF1 FEM1C GSTO1 GTF2B HINT3 HSBP1 LAPTM4A LSM1 LY96 METTL4 MPC2 MRPS28 MYL6 NAA38 NDUFB3 POMP PSMA6 PTRH2 RBM7 RPL22L1 RPL26L1 RPS19BP1 SAR1B SDF2 SF3B6 SMIM20 SUB1 TMEM167A TRIP4 TZMP1 UQCR11

Column: 41598_2025_93656_MOESM6_ESM.pdf-2-NAT1
Genes (43): AMN1 ANXA3 ATP5PF BCL2A1 BTBD10 C3orf38 C9orf72 CENPW CHMP5 CLEC4D COX7C DPY30 DYNLT1 ELMOD2 EMC6 GMFB GNAI3 GPR65 HAT1 HINT1 MED21 MRPL40 NAPG NDUFB2 NMI PLGRKT POLR2K PTRHD1 ROMO1 RPL9 S100A6 S100A9 SRP14 TIMM8B TMEM126A TMF1 TRIQK TXNDC17 USP15 VBP1 VPS25 ZNF585A ZNHIT1

Column: 41598_2025_93656_MOESM6_ESM.pdf-3-PDCD10
Genes (42): AKR1C3 ATP6V1E1 BATF BLVRA C2orf76 CHAC2 CKS1B CLEC2B CLEC4A CMC2 COX7B CRIPT FAR1 FBXO8 GLRX2 HIKESHI LAMTOR3 LPAR6 LRRK2 LYSET MRPL11 MRPL22 NDUFB6 ORC4 PCIF1 PCMT1 PIGK RAB5IF RBX1 RHOT1 RPL27 RPS7 SNX2 SS18L2 STX7 SUMO1 TMCO1 TMEM167B TMEM60 TXNDC9 UBLCP1 UQCR10

Column: 41598_2025_93656_MOESM6_ESM.pdf-4-FBXL5
Genes (43): APPBP2 ATP5MK ATP6V1C1 CARD16 CHD1 CMTM2 COMMD3 COQ5 CUTC DDIT3 DPM1 DRAM1 ENY2 FAS GAPT HMGB2 HSPE1 JKAMP KYNU MACIR MKKS MRPL13 MRPL14 MRPL15 MS4A4A NDUFS3 NKAP PANK2 PIK3CA PLA2G4A PRDX4 PSMB1 RSL24D1 SAMD9 SELENOT SPAG1 TXN VAMP7 VRK2 ZBED11 ZNF222 ZNF518A ZNHIT3

Column: 41598_2025_93656_MOESM6_ESM.pdf-5-PIGF
Genes (43): ALG13 ALG6 ATP5MG BAZ2B BMP2K CASP1 CD52 CEP15 CHUK CIAO2B COMMD2 COPS2 COX7A2L CREBRF DBI DNAJA2 ERH FHIP2A GIMAP2 IGBP1 MOB4 MRPL27 MTHFD2 NABP1 PHTF1 PSMA4 PSMC6 PSMD10 PTPRO RBBP8 RPA3 RPS17 RPS3A SEC11A SLC38A6 SNRPG SNX16 SPCS3 TAF9 TOMM5 WASHC3 YPEL5 ZSCAN16

Column: 41598_2025_93656_MOESM6_ESM.pdf-6-ZNF267
Genes (42): ATG3 AZI2 C21orf91 CCDC71L CCNDBP1 CCNH CD69 CEBPG COMMD6 COX5B DCPH1 DCUN1D4 DERA ELOC EMC2 FBXO30 GNG10 IFT20 LSM6 MINDY3 NDUFV2 NEDD8 NFU1 NSMCE2 OSTM1 PNPLA8 RLF RPRD1A SLC35A5 SMIM26 SNX14 SRBD1 TAF7 TAX1BP1 TBC1D23 TBK1 TRIAP1 TRMT10A UBA3 UQCC3 ZNF277 ZNG1B

Column: 41598_2025_93656_MOESM6_ESM.pdf-7-SLC35B3
Genes (42): AGPS AP3S1 ARID4A ATG5 BORCS7 C1D COQ2 DNAJA1 EMG1 EPC2 FAM204A FAM228B FCGR2B GPN3 GSKIP HAUS1 HENMT1 IDI1 IMPA1 KLHL7 LSM7 LYSMD3 MCEE PKD2 PSMB6 PYROXD1 RAB21 RAB22A RRM2B SAMSN1 SLF1 SLFN12 STK38L STRN3 STXBP5 TENT5A THOC7 TXNDC16 UBE2E1 VCPIP1 ZCCHC10 ZUP1

Column: 41598_2025_93656_MOESM6_ESM.pdf-8-RAB27A
Genes (41): ACSL3 ACTR6 BIRC2 BTLA CD59 DCTN6 DNA2 FERRY3 GALNT3 GEMIN2 GMFG HNRNPLL KCTD9 LXN MED30 MFN1 MRPL3 MRPL33 NAA20 NDUFA6 NIPSNAP3A NMD3 RAB24 RMI1 RPL7 RWDD1 SEC62 SERPINB1 SLC35A1 SLK SNX4 ST3GAL6 TCAIM TNFSF10 TNFSF13B TPRKB UBE2W VTA1 ZFAND2A ZNF322 ZNF780A

Column: 41598_2025_93656_MOESM6_ESM.pdf-9-GMNN
Genes (43): ABHD13 C1GALT1 CDC27 CEP162 CISD2 CMC1 CNOT9 DORIP1 ECHDC1 ETFDH FAM8A1 FMR1 GIN1 HSD17B11 IL18 IMMP1L ING3 LMNB1 MPLKIP MS4A6A NUP37 NUP58 NXT2 PARP8 PEX2 PTS RAB18 REEP5 RNF170 S100A12 SCOC SCYL2 SFR1 SLC30A9 SS18L1 TAF11 TCEAL8 TTC32 VAMP5 WAPL ZC3H15 ZMPSTE24 ZNF561

Column: 41598_2025_93656_MOESM6_ESM.pdf-10-KIF5B
Genes (40): AIM2 ANAPC10 ATP5IF1 CCDC126 CDC73 CRADD DDX59 EED ETNK1 FAM199X GKAP1 GON7 GPR160 H4C11 IL15 ITFG1 ITGAV JAK2 KMO MDH1 MRPL21 MRPL48 NCK1 NUDCD1 NUDT1 PPP4R2 PRPF18 RPL34 SGO2 SLIRP STK17B TBPL1 TMEM68 TNFAIP6 TOMM7 TSPAN2 TVP23B VAMP8 XRCC4 ZNF654

Column: 41598_2025_93656_MOESM6_ESM.pdf-11-PIGY
Genes (41): CAMLG CCPG1 CDKN2C CETN3 CLN5 COA6 CRBN FAM177A1 FGD4 FSD1L HIGD1A HNRNPH2 IFIT5 METTL25 MRPL17 MRPL42 MRPL47 MRPS22 NUDT2 PCLAF PPIL4 PTPRN2 RAP2C RPL35 RPL36A SCLT1 SEC22A SELENOS SLC37A3 SMIM30 SNRNP48 SP3 TBC1D15 TBCE TIGAR TOGARAM1 USP25 VPS29 VRK1 ZNF140 ZNF184

Column: 41598_2025_93656_MOESM6_ESM.pdf-12-RAB33B
Genes (40): ARL6IP6 CAPZA1 CHURC1 CNEP1R1 DNAJC19 FANCL GNA13 HCFC2 HNMT HS2ST1 IFI27L2 IFNGR1 IRAG2 MCMBP MORC3 MPZL2 MRPL36 MRPS33 MTHFS NDC80 NOP10 PIGA POT1 RIOK2 RNF13 RNF139 RNF146 RPS10 SKA2 SLC30A1 SNRPB2 SRP19 SULT1B1 TAF1D TDRD7 XRN1 ZC3H13 ZFAND1 ZHX1 ZNF593

Column: 41598_2025_93656_MOESM6_ESM.pdf-13-ERGIC2
Genes (42): ACVR2A ANXA1 CALHM6 COX6C DDIAS DNTTIP2 EDEM3 EFCAB7 FBXO28 GLCE GOLT1B GTF2E1 GZMA IPO11 KANSL1L MASTL MEF2C MICU2 MRPL58 MTF2 MTMR6 MTX2 NFYB OXSM PPP2CA PRICKLE4 RB1CC1 RP2 RWDD3 SESTD1 SLU7 STAG1 TCEAL1 TM2D3 TMEM126B TMX1 TRMT10C TSLIG1 UBXN2B VAMP4 ZNF630 ZNG1E

Column: 41598_2025_93656_MOESM6_ESM.pdf-14-GALNT1
Genes (38): ANKRD49 ARL1 ARL13B ASNSD1 CCDC146 CUL3 CYB5R4 ENTPD1 ERLEC1 FABP5 HMGB1 KBTBD8 KRCC1 LSM3 MAP2K6 MED4 MIB1 MRPL1 NDUFAF5 NIF3L1 NRAS OPA1 OSTC PARP9 PET100 PMAIP1 SERPINI1 SMAD1 SMCO4 SNRPD1 SPAST TFEC TRAT1 TSLIG2 ZMYM5 ZNF25 ZNF292 ZNRF2

Column: 41598_2025_93656_MOESM6_ESM.pdf-15-TRAPPC6B
Genes (41): CASP5 CCDC59 CCDC82 CDC40 CEP170 CEP57 DMAC1 EXOC8 FUNDC1 GABARAPL1 GALNT4 HAUS3 IDH1 IKZF5 KIN LONRF1 MAN2A1 MBIP METTL18 MSMO1 NAMPT NDUFA1 NKIRAS1 NME8 NUP50 PFDN5 PRDM5 RFK RLN2 RPS18 SELENOK SHOC2 SNRPD2 TATDN1 THAP1 TMEM14C TMEM170B TRMT1L USP16 VNN2 ZNF383

Column: 41598_2025_93656_MOESM6_ESM.pdf-16-GK3P
Genes (40): ANKRD22 ARL5A BKGD BMX BPNT2 CENPQ COP1 CREG1 CYSLTR1 DCUN1D1 DNAJC15 DYNLT2B EEF1E1 EXOC5 GGH IER3IP1 LACTB LYPLAL1 MBOAT1 MRPL32 NDUFS4 POC1B PTP4A1 RAB12 RGS2 RICTOR RMDN2 RO60 RTRAF SDHAF3 SERINC1 SLC30A7 TMEM128 TSNAX TTK UBE2N UCHL3 UFM1 YEATS4 ZNF14

Column: 41598_2025_93656_MOESM6_ESM.pdf-17-RPL17
Genes (41): AGL AMDHD1 CDC50A DIS3 DRAM2 EFR3A ERO1B EXOC1 FGL2 GADD45A LRRC8B MAP4K3 MED7 MITD1 NDUFA5 NUDT15 PAIP1 PDIK1L POLI PPP3CA PRXL2C RBP7 RCN2 RPL24 RPS27L SAXO6 SLC19A2 SLC25A46 SMIM19 SPTSSA SVIP TMEM33 TNNI3K TP53I3 TRAPPC13 TTC33 VPS54 ZNF280D ZNF32 ZNF354A ZNF684

Column: 41598_2025_93656_MOESM6_ESM.pdf-18-BRWD1
Genes (40): AIF1 ARL14EP BET1 BNIP2 C1QA CAPNS2 CCDC167 CDC37L1 CLK1 FCGR1A GPATCH2 IMPACT ITPRID2 KLRB1 LCORL MCEMP1 MCTP1 OTUD6B PCGF5 PI4K2B PPIL3 PPP1CB PTBP2 PUS7L RECQL RNASE2 RNASE4 RNFT1 SLPI ST6GALNAC3 SUCO TAFA1 TDP2 THAP5 TIGD7 TMEM243 TMTC3 VPS37A ZNF148 ZNF224

Column: 41598_2025_93656_MOESM6_ESM.pdf-19-DYNLT3
Genes (42): ABHD3 ANGEL2 C4orf46 C8orf88 CD164 CEP63 CTSL DCP2 ELL2 EPS8 GASK1B HBS1L HORMAD1 INSIG2 KIAA1586 KLHL8 LSM8 MALT1 MIER1 MRPL50 NDUFAF7 NIFK NIPSNAP2 PCF11 PLAC8 PLSCR1 PRELID3B PRPF39 PSMG1 RBBP6 RNF14 RPL23 SEMA3C SLC16A6 SNRPF SRP9 TICAM2 TMEM71 WBP4 ZBTB34 ZCCHC7 ZNF468

Column: 41598_2025_93656_MOESM6_ESM.pdf-20-MAD2L1
Genes (41): ABCB10 ADAM10 ANKRA2 ARFIP1 ARRDC3 ATP5ME BBS10 BTBD3 C17orf58 C1QB CCT2 CHMP2B CLEC12A CTDSPL2 DDX60L DEK DNAJB14 DNAJB9 IFI6 IFIT1 LBR LEMD3 LIG4 LRIF1 MAN1A1 RAB8B RAP1B RBPJ SAMTOR SARNP SLC22A4 SMC2 SMC6 TRIM22 UBE2T UBXN8 UQCRH VMP1 YAE1 ZNF22 ZNF281

Column: 41598_2025_93656_MOESM6_ESM.pdf-21-MTLN
Genes (43): ABHD10 ABRAXAS1 AP1S2 ATP8B4 BBS7 BCAT1 C6orf120 CYSTM1 DNAAF2 DRC8 EIF3E FAR2 FEM1B HMMR IFIT3 IFRD1 KATNBL1 KLHL15 LLPH LMBRD1 LPCAT2 MIER3 MINDY2 PFDN4 PRIMPOL PTPN22 RELCH RIT1 RPS21 RTP4 RWDD4 S100P SAMD8 SCO2 SNRPE TANK TIMM10 TMEM123 USP46 WASF1 WDFY1 ZBTB41 ZNF700

Column: 41598_2025_93656_MOESM6_ESM.pdf-22-FAM214A
Genes (43): AK6 CARD6 CCNT2 CENPU CEP19 CLIC2 CXCL10 DNAJB4 DPY19L3 EID1 FZD6 GBP3 GCA IKBIP KCNJ15 LACTB2 MSH2 NME1 NR3C1 NSMCE4A PDHX PPIP5K2 PPM1B PRRG4 PSME2 RAB11A RGS18 RNF138 RPS24 SACM1L SGMS1 SLC38A2 SMAD5 SPRTN SRPK1 SUPT3H THAP12 TMEM14A VIM ZNF117 ZNF230 ZNF506 ZNF879

Column: 41598_2025_93656_MOESM6_ESM.pdf-23-PLEKHF2
Genes (42): AIMP1 CAMP CFAP36 DPY19L4 EPSTI1 FUBP1 G2E3 GABPA GK HPSE HSCB HSPA13 IFI44 IFNG IL18R1 KBTBD3 KIF11 KLRF1 MBOAT2 NCEH1 NDUFAF4 NEDD1 NUDCD2 PTEN PTGS2 RIGI SENP7 SERP1 SLC22A15 SLC67A2 SLITRK4 SMARCAD1 SNX10 SPRED1 SREK1IP1 TNFRSF17 U2SURP ZEB2 ZMYM1 ZNF571 ZNF658 ZRANB2

Column: 41598_2025_93656_MOESM6_ESM.pdf-24-EIF3M
Genes (41): ACADM BST1 BTAF1 CD226 CD274 CD36 CDK8 CLC CLDND1 CRYZ CYBRD1 EIF2A EIF4E3 FAIM FCER1G ISCA1 LSM5 MICU3 NETO2 OTULINL P2RY14 PDZD8 PJA2 PRMT3 PSTPIP2 RAD51AP1 RBIS ROPN1L SDHAF4 SNAPC1 SREK1 TMA7 TMEM252 TMEM38B UQCRB ZBTB21 ZFP69 ZNF26 ZNF268 ZNF680 ZNF708

Column: 41598_2025_93656_MOESM6_ESM.pdf-25-C12orf29
Genes (40): ANKRD13C ATG4C ATP10D C17orf75 C1QC CEACAM1 CFH CMTR2 CSGALNACT2 CSNK1G3 DDX60 DHRS9 ETAA1 F5 FASTKD1 FBXO6 GBP2 GNPDA2 H4C4 H4C8 HERC5 KBTBD7 LIN7A MRPS21 MS4A14 NAE1 NTNG2 PEX13 PM20D2 PPA1 PPIG PTGER2 RPGR RPL11 TEX30 TMEM200A TMEM50B TRPC1 VCAN WDR43

Column: 41598_2025_93656_MOESM6_ESM.pdf-26-CLEC12B
Genes (38): ARHGAP5 BIRC3 BMI1 CLEC7A CRISP3 DACH1 DEFA4 DENND1B DUSP1 EIF5A2 GPR34 H4C3 HEATR5A HECW2 HP KCNJ2 KLHL2 KPNA5 MCTP2 MMRN1 NDUFS5 NEK7 OAS1 OGFRL1 PKN2 PLRG1 RANBP6 RGL4 RSAD2 SAMD9L SLC26A8 SMIM15 SOCS5 STARD4 TRIM6 VNN1 ZBP1 ZC2HC1A

Column: 41598_2025_93656_MOESM6_ESM.pdf-27-ETV7
Genes (41): ABCE1 ACP1 ANP32E ARHGAP12 BATF2 BPGM CASP4 CEBPZ CLEC4E CXCL1 CXCL8 DNAAF11 FAM169A FBXO5 FCAR FCHO2 GBP1 GBP5 GORAB GRAMD1C H2AC7 HACE1 IFI44L IL7 ISG15 ITLN1 ITM2A KLRC1 NEDD4 OAS2 PIBF1 QPCT REM2 RRM2 ST8SIA4 STAP1 STX11 SUCLA2 TAF1A WASHC4 ZNF823

Column: 41598_2025_93656_MOESM6_ESM.pdf-28-LAP3
Genes (41): ADM ANKRD42 CCL23 CD3D CLK4 CMPK2 CTSG DYNC1I2 EEF1B2 ENPP4 EOGT ERO1A GOLGA6L9 GPR82 GZMB HEPACAM2 HES4 IFI35 IFIT2 IRAK3 LAIR2 MGST1 MS4A7 NAP1L3 NEFL OASL PDK4 PIP4P2 PNPT1 PROK2 RNF11 RPL31 TC2N TLR5 TM9SF3 TRMT11 XCL1 XK ZNF367 ZNF639 ZWINT

Column: 41598_2025_93656_MOESM6_ESM.pdf-29-IRF7
Genes (41): ABCG2 ADTRP AHSP ANGPT1 BEX2 CA4 CD24 CNTNAP3 CTNNAL1 CYP1B1 DEFA1 ECHDC3 EPB41L3 FECH FGFBP2 GBP4 GIMAP7 IFI27 IL1R2 LGALS2 MME MOB1B MS4A3 MTARC1 NUDT4B ORM1 PLGLB2 PROS1 RCAN2 REPS2 RNASE3 SACS SERPING1 SHTN1 SOCS2 SPIN4 TAFA2 TDRD9 TYMS UBE2D1 ZNF107

Column: 41598_2025_93656_MOESM6_ESM.pdf-30-IDO1
Genes (39): AP3D1 APOBEC3A C4BPA CEACAM8 CENPK CLSTN1 CLUH DCHS1 DDX24 EDEM1 EIF4G1 ELANE EP400 ESYT1 GLG1 KHDRBS1 LENG8 MAGED1 MT-ND2 MT-ND4 MYCBP2 OAS3 OLFM4 PI4KA POM121C PRRC2C PTBP1 PUM1 RNF182 SETD1B SMARCA4 TCF25 TMEM176A TRAPPC9 USP11 VCP XAF1 YLPM1 ZBTB4

Column: 41598_2025_93656_MOESM6_ESM.pdf-31-SMARCC1
Genes (37): ABLIM1 ALS2CL ARHGEF18 CDIP1 CHD4 CHD8 CNNM3 DIAPH1 FCGBP FTO GCN1 GNL3L ITGAL JAK1 KAT6B KMT2E NAT10 NFIC NOLC1 NOTCH2NLA NPIPA1 PRAG1 PRPF8 PRRC2B SALL2 SEC16A SF3A1 SF3B1 SLC38A1 SPOCK2 SUPT5H TAF3 TOB2 TTC3 UBAP2 USP54 ZNF275

Column: 41598_2025_93656_MOESM6_ESM.pdf-32-MYH9
Genes (36): APBB1 ARHGEF1 ARL4C BRD3 CBX5 CD248 CDC25B CTC1 ERC1 FLII GALT GIGYF1 HSP90AB1 HYOU1 IKZF3 KMT2A LSG1 MAP7D1 MEN1 MGA NCAPD2 NLRC3 P2RY8 PFAS RPA1 SKI SLC41A1 SRRM2 TIPE1 TMC6 TMEM109 TSHZ1 TSPAN18 TSPYL2 UBASH3A YY1AP1

Column: 41598_2025_93656_MOESM6_ESM.pdf-33-TMC8
Genes (40): AAK1 ABCC3 ACTN4 AKAP13 AMIGO1 BAG6 BAGE3 CD27 DDB1 DNMT1 EFHD1 EPB41 EVL FLNA GNAZ GP1BA HK1 IQGAP1 ITGA6 LAT LDLRAP1 LRBA LRRN3 LTBP3 LTK NCOR2 NRGN POLR1E PROSER2 PTGS1 PVRIG RXRA SLC16A10 SMARCA2 SPARC TRERF1 TUBB1 WASL ZBTB40 ZNF101

Column: 41598_2025_93656_MOESM6_ESM.pdf-34-DAB2
Genes (35): ACTN1 C1orf198 CBL CCR10 CXCR3 DGKA DHX9 ECRG4 EHD3 ENTR1 EZR H1-4 HIPK1 HSP90B1 IL2RB IL6ST ITGB2 LCK NPAT NPRL3 PDLIM1 PPDPF RUNX3 SEC14L1 SEC14L5 SIGLEC10 SLC48A1 TET2 TNRC6B TPST2 UBN2 VWCE YBX1 YBX3 ZNF827

Column: 41598_2025_93656_MOESM6_ESM.pdf-35-NUMA1
Genes (37): ALOX12 ANKRD36B ASCC2 ATP6V0C BCL11B CCR5 CCR7 COLQ CXCR6 GAS2L1 GOLGA8A GP1BB GPRASP1 GUCD1 HBA1 IL24 KCNA3 KDM6B LBH LEF1 MEIS1 MGLL MMD MT-ND6 PCED1B PDGFA PEAR1 RAD21 SLC25A39 SLC38A5 SPDYE2 ST6GAL1 TGFB1I1 TSPAN33 UBXN6 ZBTB38 ZNF831

Column: 41598_2025_93656_MOESM6_ESM.pdf-36-CARM1
Genes (39): ACRBP CA2 CABP5 CAVIN2 CD8A CD93 CLDN5 CLU DMTN ENDOD1 EPHX2 ETS1 F13A1 FBXO7 GATA2 GP6 HBM IGF1R IGF2BP2 IL12RB2 ITGA2B LYL1 NELL2 NIBAN1 NOG NPIPB15 PF4 PIP4K2A PRF1 RNF10 SF1 SLC24A3 ST6GALNAC4 TP53INP2 TPR TREML1 TUBB3 WASF3 ZBTB16
